Paper: PMC6722669
Source: Rummagene, which extracts columns of genes from supplementary tables. Genes are given as human symbols even where the study used another organism, and not in the table's order.

Column: genes-10-00606.nxml--Protein_Name
Caption: expression level did not change significantly in PI1 in comparison to BI (Figure 4, **Table 3**)  List of DEGs encoding proteins of peroxisome in PI1 and PI2 in comparison to BIPEX1PEX2PEX3PEX5PEX6PEX13PEX14PMP34PXMP4ACOXACSLCRATCATSODMVKIDHXDHABCDPEX12
Genes (16): XDH, MVK, PEX5, PEX2, PEX12, SLC25A17, PXMP4, PEX14, PEX13, PEX3, PEX6, CAT, PEX1, CRAT, SOD1, ACOX1
